Paper: PMC11212187
Gene lists read by software from the paper's tables and supplementary files (Rummagene). Names were converted to human gene symbols, whatever the organism studied; row order is not kept.

Column: 12964_2024_Article_1701.nxml-Table_1-gene
Genes (8): ABCG1 DUSP6 HIF1A IL1B IL6 MMP9 TNF VSIR

Column: 12964_2024_Article_1701.nxml-Table_3-hsa-miR-181a-5p
Genes (25): ATM BCL2 BCL2L11 CDKN1B CDX2 DDIT4 DUSP5 DUSP6 FOS GATA6 HIPK2 HRAS KAT2B KLF6 MTMR3 NLK PLAG1 PRAP1 PROX1 PTPN11 PTPN22 RALA RNF2 SIRT1 ZNF763

Column: 12964_2024_Article_1701.nxml-Table_3-Unnamed_1
Genes (24): ABCG2 AHR ATG5 COL16A1 DDX3X E2F5 GPR78 IFNG KRAS MAP2K1 NOTCH1 PBX3 PGR PPP3CA PRKCD RAP1B RASSF6 RGS5 TERT TGFBR1 TGFBRAP1 TIMP1 WIF1 XIAP

Column: 12964_2024_Article_1701.nxml-Table_3-hsa-miR-181a-3p
Genes (23): BAX CDKN1A CEBPA CTDSPL CTNNB1 EGR1 GPD1L INPP4B MAPK1 MCL1 NRAS PHLPP2 PRKN PTEN RASSF1 RGS16 RUNX1 SAMHD1 STAT3 TCF4 TUSC3 TWIST1 WIF1

Column: 12964_2024_Article_1701.nxml-Table_3-Unnamed_4
Genes (7): BMI1 CDKN1B DPYSL2 KRAS LEF1 TCF4 THRB

Column: 12964_2024_1701_MOESM2_ESM.xlsx-Detected_in_WT_EVs-Unnamed_3
Genes (1730): A2M AARS1 AASDHPPT ABCB6 ABCC1 ABCE1 ABCF1 ABCF2 ABHD14B ABI1 ABRAXAS2 ACACA ACAT1 ACAT2 ACLY ACO1 ACOT7 ACP1 ACSL3 ACSL4 ACTA1 ACTBL2 ACTG1 ACTG2 ACTL6A ACTN1 ACTN2 ACTN4 ACTR1A ACTR1B ACTR2 ACTR3 ADAM10 ADAMTS13 ADAR ADGRE5 ADGRG6 ADH5 ADK ADPRHL1 ADRM1 ADSL ADSS2 AFG2A AFM AFP AGL AGRN AGTRAP AHCY AHNAK AHSA1 AHSG AIF1L AIMP1 AIMP2 AK2 AKAP12 AKR1A1 AKR1B1 AKR1C8 AKR1E2 AKR7A2 ALB ALCAM ALDH16A1 ALDH18A1 ALDH1A1 ALDH1A3 ALDH1B1 ALDH7A1 ALDH9A1 ALDOA ALDOC ALYREF AMBP AMOTL2 AMPD2 ANGPTL4 ANKFY1 ANP32E ANXA1 ANXA11 ANXA2 ANXA3 ANXA4 ANXA5 ANXA6 ANXA7 AOC3 AP1B1 AP1G1 AP1M1 AP2A1 AP2B1 AP2M1 AP2S1 AP3B1 AP3D1 AP3M1 AP3S1 APEH APEX1 API5 APMAP APOA1 APOA4 APOB APOBEC3C APOC3 APOE APOM APP APRT ARCN1 ARF4 ARF5 ARFIP1 ARGLU1 ARHGAP18 ARHGDIA ARHGEF1 ARHGEF11 ARHGEF2 ARL2 ARL6IP1 ARPC1A ARPC1B ARPC2 ARPC3 ARPC4 ARPC5 ARPC5L ARRB1 ARRDC1 ASCC3 ASL ASNS ASPH ASS1 ATAD3A ATG3 ATG7 ATIC ATP11B ATP1A1 ATP1B1 ATP1B3 ATP2A2 ATP2B1 ATP2B4 ATP5F1A ATP5F1B ATP5ME ATP5PD ATP5PO ATP6V0A1 ATP6V0D1 ATP6V1A ATP6V1B2 ATP6V1C1 ATP6V1E1 ATP6V1H AVIL B2M B4GALT5 BAG2 BAG6 BAIAP2 BAZ1A BCAP31 BLVRA BLVRB BMP1 BMP4 BMS1 BOLA2 BOP1 BPGM BRK1 BROX BSG BTBD8 BUB3 BZW2 C10orf67 C1QTNF3 C3 C4A C5 C7 C8B C9 CACNA2D1 CAD CALR CAND1 CANX CAP1 CAPG CAPN1 CAPN2 CAPRIN1 CAPZA1 CAPZA2 CAPZB CARM1 CARS1 CAV1 CAVIN1 CBR1 CBR3 CBX3 CCAR2 CCDC14 CCDC174 CCDC47 CCDC69 CCDC91 CCN1 CCNB1 CCNY CCT2 CCT3 CCT4 CCT5 CCT6A CCT6B CCT7 CCT8 CD109 CD151 CD2AP CD44 CD59 CD63 CD81 CD9 CD99 CDC27 CDC37 CDC40 CDC42 CDC42BPA CDC42BPB CDC5L CDCP1 CDH3 CDK1 CDK2 CDK9 CEMIP CFAP20 CFL1 CHD4 CHERP CHID1 CHMP1A CHMP1B CHMP2A CHMP4A CHMP4B CHORDC1 CHPF CIAO1 CIB1 CIT CKAP4 CKAP5 CKB CLEC11A CLIC1 CLIC3 CLIC4 CLIP1 CLNS1A CLSTN1 CLTA CLTC CLTCL1 CLU CLUH CMBL CNDP2 CNOT1 CNP CNTN1 CNTNAP5 COL12A1 COL18A1 COL1A1 COL3A1 COL4A1 COL6A1 COL6A3 COLEC12 COLGALT1 COMMD2 COPA COPB1 COPB2 COPE COPG1 COPG2 COPS2 COPS3 COPS4 COPS5 COPS8 COQ6 CORO1A CORO1B CORO1C COTL1 COX4I1 COX5A COX6C CPD CPN1 CPNE1 CPNE2 CPNE3 CPNE7 CPNE8 CPOX CPSF1 CPSF6 CRABP2 CRKL CRLF1 CROCC CRYZ CS CSDE1 CSE1L CSK CSNK1A1 CSNK2A1 CSNK2A2 CSPG4 CSRP1 CTBP1 CTBP2 CTNNA1 CTNNA2 CTNNB1 CTNND1 CTNND2 CTPS1 CTSB CTSD CTU2 CUL1 CXADR CYC1 CYFIP1 CYRIB DARS1 DBN1 DBNL DCAF1 DCAF7 DCBLD2 DCHS2 DCK DCTN1 DCTN2 DCXR DDB1 DDOST DDR1 DDX1 DDX17 DDX18 DDX20 DDX21 DDX24 DDX27 DDX39B DDX3X DDX46 DDX47 DDX5 DDX6 DECR2 DEK DEPDC1B DERA DHFR DHX15 DHX30 DHX57 DHX9 DIP2B DIPK2A DIS3 DKC1 DLAT DLD DLG1 DNAH9 DNAJA1 DNAJA2 DNAJB1 DNAJB11 DNAJC2 DNAJC7 DNM1L DNM2 DNMT1 DNPEP DOCK7 DPP3 DPYSL2 DPYSL3 DRG1 DRG2 DSG2 DSP DSTN DTYMK DYNC1H1 DYNC1LI1 DYNC2H1 EBNA1BP2 ECE1 ECPAS EDC4 EEF1A2 EEF1B2 EEF1D EEF1G EEF2 EFCAB5 EFHD2 EFNB1 EFTUD2 EGFL7 EGFR EHD1 EHD2 EHD3 EHD4 EIF2A EIF2B4 EIF2S1 EIF2S2 EIF2S3 EIF3A EIF3B EIF3C EIF3D EIF3E EIF3F EIF3H EIF3I EIF3K EIF3L EIF4A1 EIF4A2 EIF4A3 EIF4E EIF4G1 EIF4G2 EIF5 EIF5B EIF6 ELAC2 ELAVL1 ELMO3 ELOC ELP1 ELP3 EMD EML2 EML4 ENO1 ENO2 ENO3 ENTPD8 EPB41L2 EPCAM EPHA2 EPHX1 EPRS1 EPS8 EPS8L2 ERCC2 ERP44 ESD ESRP1 ESYT1 ESYT2 ETF1 ETFB EXOSC10 EXOSC2 EXOSC4 EXOSC5 EXT1 EZR F10 F11R F13A1 F2 F5 F9 FABP5 FAM120A FAM3C FAM76A FAN1 FAP FARSA FARSB FASN FAT1 FAU FBL FBLL1 FBLN1 FDPS FEN1 FERMT1 FERMT3 FGFBP1 FH FKBP1A FKBP4 FLII FLNA FLNB FLNC FLOT1 FLVCR1 FMOD FN1 FNTA FRAS1 FSCN1 FTH1 FTL FUBP1 FUCA1 FXR1 G3BP1 G6PD GAA GAL GALK1 GALNT5 GANAB GAPDH GARS1 GART GBE1 GCC1 GCLC GCLM GCN1 GDA GDF15 GDI1 GDI2 GEMIN5 GFPT1 GFUS GGH GIPC1 GIT1 GLA GLG1 GLIPR2 GLO1 GMPPA GMPPB GMPS GNA11 GNA13 GNAI1 GNAI2 GNAI3 GNAS GNB1 GNB2 GNG12 GNG5 GNL3 GOLGA7 GOLGB1 GOT1 GOT2 GPC1 GPC4 GPI GPRC5A GPS1 GRB2 GRHPR GRSF1 GSN GSPT1 GSR GSS GSTO1 GSTP1 GTF2I GTPBP4 GYS1 H1-0 H1-1 H1-10 H1-3 H1-5 H2AC21 H2BC1 H2BC14 H2BC17 H2BC26 H2BC3 H2BC5 H3-7 H4C1 HACL2 HADHA HADHB HAPLN3 HARS1 HAS1 HAT1 HBA1 HBB HDLBP HECTD1 HGFAC HGS HINT1 HKDC1 HLA-A HLA-B HMGA1 HMGB1 HMGB2 HMGCS1 HNRNPA0 HNRNPA1 HNRNPA2B1 HNRNPA3 HNRNPC HNRNPD HNRNPF HNRNPH1 HNRNPK HNRNPM HNRNPR HNRNPU HNRNPUL1 HNRNPUL2 HP1BP3 HPRT1 HRAS HS3ST1 HS6ST2 HSD17B10 HSD17B4 HSD3B1 HSP90AA1 HSP90AB1 HSP90B1 HSPA4 HSPA4L HSPA5 HSPA6 HSPA8 HSPA9 HSPB1 HSPBP1 HSPD1 HSPE1 HSPG2 HSPH1 HUWE1 HYOU1 IARS1 IDE IDH1 IDI1 IER5 IGF2BP2 IGF2BP3 IGF2R IGLL5 IGSF3 IGSF8 IKZF4 IL1RAPL1 ILF2 ILF3 ILK ILKAP IMMT IMP3 IMPA1 IMPDH1 IMPDH2 INPPL1 INTS1 IPO11 IPO5 IQCM IQGAP1 IQSEC1 ISG15 ISOC1 IST1 ISYNA1 ITGA2 ITGA3 ITGA5 ITGA6 ITGAV ITGB1 ITGB4 ITGB6 ITIH1 ITIH2 ITIH3 ITIH4 ITM2B ITPA ITPRID2 JPT1 JUP KARS1 KATNAL2 KDM1A KEAP1 KHDRBS1 KHSRP KIF14 KIF20A KIF23 KIF2A KIF4A KIF5B KLC2 KLHDC8A KMT2B KNG1 KPNA2 KPNA3 KPNB1 KRAS KRR1 KRT1 KRT10 KRT14 KRT18 KRT19 KRT2 KRT38 KRT5 KRT6A KRT77 KRT8 KRT84 KRT9 LAMA3 LAMA5 LAMB1 LAMB3 LAMC1 LAMC2 LAMP1 LAP3 LARS1 LASP1 LDHA LDHB LDLR LEO1 LGALS1 LGALS3 LGALS3BP LGALSL LIN7C LIPG LLGL1 LLGL2 LMAN1 LMNA LMNB1 LMNB2 LOXL2 LOXL4 LPCAT2 LRBA LRPPRC LRRC47 LRRC59 LRRK1 LRSAM1 LSM12 LSM4 LSM6 LSR LTA4H LTBP3 LTBP4 LTF LUC7L2 LUM LYAR LYN LYPLA2 MACF1 MACROH2A1 MAGT1 MALT1 MAN1A1 MANBA MANEA MAP2K1 MAP4K4 MAPK1 MAPK13 MAPK3 MAPRE1 MAPRE2 MARCKS MARCKSL1 MARS1 MAT1A MAT2A MAT2B MATN1 MATN2 MATR3 MBTPS1 MCM2 MCM3 MCM4 MCM5 MCM6 MCM7 MDH1 MDH2 ME1 ME2 MED20 MED23 MEMO1 MET METAP1 METAP2 METRN MFGE8 MIF MINK1 MIPEP MLNR MMS19 MOCS3 MOV10 MPP7 MPST MPZL1 MRPS27 MSN MST1R MTA1 MTA2 MTAP MTHFD1 MTO1 MTOR MTREX MVB12A MVD MVP MYADM MYBBP1A MYG1 MYH10 MYH14 MYH15 MYH6 MYH9 MYL6 MYLK MYO18A MYO1B MYO1C MYO1D MYO3B MYO6 MYO7A MYOF NAA10 NAA15 NAA50 NACA NALCN NAMPT NANS NAP1L1 NAP1L4 NARS1 NASP NAT10 NAV1 NCAPD2 NCAPG2 NCEH1 NCKAP1 NCLN NCSTN NDRG1 NDRG3 NECTIN2 NEK9 NFKB2 NHERF1 NHERF2 NIBAN2 NID1 NIN NIPSNAP2 NIT2 NLN NMD3 NME1 NME2 NMT1 NMU NOB1 NOC2L NOL6 NOLC1 NONO NOP2 NOP56 NOP58 NOTCH2 NPEPPS NPLOC4 NPM1 NPM3 NPTN NPW NQO1 NRAS NRP1 NSD1 NSF NSFL1C NSUN2 NT5E NUCB1 NUCLEOLIN NUDC NUDT5 NUMA1 NUMB NUP133 NUP205 NUP43 NUP93 NUTF2 NXN OAT OCLN OGA OLA1 OPLAH OSBP OTUB1 OXSR1 P3H1 P4HA2 P4HB PA2G4 PABPC1 PABPC4 PACSIN2 PACSIN3 PAFAH1B1 PAFAH1B2 PAFAH1B3 PAICS PALS2 PAPSS1 PARK7 PARP1 PARP4 PBK PBLD PCBD1 PCBP1 PCBP2 PCDH12 PCMT1 PCNA PCNT PCYT2 PDCD10 PDCD11 PDCD5 PDCD6 PDCD6IP PDE12 PDHA1 PDIA3 PDIA4 PDIA6 PDLIM7 PDS5A PDXP PEBP1 PELO PEPD PES1 PEX5 PFAS PFDN2 PFDN6 PFKL PFKM PFKP PFN1 PFN2 PGAM1 PGAM5 PGD PGK1 PGLS PGLYRP2 PGM1 PGM3 PGRMC1 PHB1 PHB2 PHF5A PHGDH PHLDA1 PHPT1 PIN1 PITPNB PKLR PKM PKP2 PKP3 PLAU PLAUR PLCB3 PLD3 PLEC PLEK PLOD1 PLOD2 PLOD3 PLP2 PLPBP PLS3 PLSCR1 PLSCR3 PLTP PLXDC2 PLXNB2 PNN PNP PNPLA6 PODXL POLD1 POLR1B POLR1C POLR1D POLR2A POLR2B POLR2C POLR2E POLR2H POP1 POSTN POU6F2 PPA1 PPAT PPFIBP1 PPIA PPIB PPID PPM1G PPME1 PPP1CA PPP1CB PPP1CC PPP1R12A PPP1R7 PPP2R1A PPP2R2A PPP3CA PPP4C PPP5C PPP6C PPWD1 PRCP PRDX1 PRDX2 PRDX3 PRDX4 PRDX5 PRDX6 PREP PRG4 PRKACA PRKAR1A PRKAR2A PRKCSH PRKDC PRMT1 PRMT5 PROC PROM1 PRPF19 PRPF31 PRPF4 PRPF40A PRPF6 PRPF8 PRPSAP1 PRSS3 PSAT1 PSMA1 PSMA2 PSMA3 PSMA4 PSMA5 PSMA6 PSMA7 PSMB1 PSMB2 PSMB3 PSMB4 PSMB5 PSMB6 PSMB7 PSMC1 PSMC2 PSMC3 PSMC4 PSMC5 PSMC6 PSMD1 PSMD10 PSMD11 PSMD12 PSMD13 PSMD14 PSMD2 PSMD3 PSMD4 PSMD5 PSMD6 PSMD7 PSMD8 PSME1 PSME2 PSME3 PSMG1 PSMG2 PTBP1 PTGES2 PTGES3 PTGFRN PTK7 PTP4A1 PTPN11 PTPN12 PTPRA PTPRF PTPRG PTPRK PUM3 PURA PURB PUS7 PXDN PYCR1 PYCR3 PYGB PYGL QARS1 QDPR QSOX1 QSOX2 RAB10 RAB13 RAB14 RAB15 RAB18 RAB1A RAB1B RAB21 RAB28 RAB2A RAB33B RAB35 RAB39A RAB5A RAB5C RAB6A RAB7A RAB8A RAB8B RABL3 RAC1 RAC2 RACGAP1 RACK1 RAF1 RALA RALB RALGPS1 RALY RALYL RAN RANBP1 RANGAP1 RAP2B RARS1 RBBP4 RBBP7 RBM14 RBM17 RBM25 RBM39 RBM41 RBP1 RBP4 RCC1 RCC2 RDX REEP6 RELA REPS1 RFC2 RFC4 RFC5 RGN RHEB RHOA RHOG RNH1 RNPEP RNPS1 RO60 ROCK2 ROR2 RPA1 RPF1 RPF2 RPL10 RPL10A RPL11 RPL12 RPL13 RPL13A RPL14 RPL15 RPL17 RPL18 RPL18A RPL19 RPL21 RPL22 RPL22L1 RPL23 RPL23A RPL24 RPL26 RPL27 RPL27A RPL28 RPL29 RPL3 RPL30 RPL31 RPL32 RPL34 RPL35 RPL35A RPL36 RPL36A RPL36AL RPL37A RPL4 RPL5 RPL6 RPL7 RPL7A RPL8 RPL9 RPLP0 RPLP1 RPLP2 RPN1 RPS10 RPS11 RPS12 RPS13 RPS14 RPS15A RPS16 RPS17 RPS18 RPS19 RPS2 RPS20 RPS21 RPS23 RPS24 RPS25 RPS26 RPS27 RPS27A RPS28 RPS3 RPS3A RPS4X RPS5 RPS6 RPS6KA3 RPS7 RPS8 RPS9 RPSA RPTOR RRAS RRAS2 RRBP1 RRM1 RRM2 RRP12 RRP1B RRP9 RSL1D1 RTCB RUVBL1 RUVBL2 RYR3 S100A11 S100A14 S100A16 S100A4 S100A6 SACK1D SAMHD1 SAR1A SARS1 SART3 SBDS SCAMP3 SCARB1 SCART1 SCG2 SCN10A SDC4 SDCBP SDCCAG8 SDHA SEC22B SEC23B SEC23IP SEC31A SEH1L SEMA3A SEMA3C SEMA3F SEPTIN10 SEPTIN11 SEPTIN2 SEPTIN7 SEPTIN9 SERBP1 SERINC5 SERPINB1 SERPINC1 SERPIND1 SERPINE2 SERPINF1 SERPINF2 SERPINH1 SF3A1 SF3A3 SF3B1 SF3B2 SF3B3 SFN SFPQ SFXN1 SGTA SH3BGRL3 SH3GL1 SH3GLB1 SHMT1 SHMT2 SHOC2 SHTN1 SIN3A SKIC8 SLC12A2 SLC16A1 SLC16A3 SLC1A5 SLC25A27 SLC25A3 SLC25A5 SLC25A6 SLC29A1 SLC2A1 SLC38A1 SLC38A2 SLC38A5 SLC39A10 SLC39A14 SLC3A2 SLC52A2 SLC5A6 SLC7A5 SLCO4A1 SLK SMARCA5 SMARCC1 SMARCD2 SMC1A SMC2 SMC3 SMC4 SMCHD1 SMN1 SMPDL3B SMU1 SMURF2 SNAP23 SND1 SNF8 SNRNP200 SNRNP70 SNRPA1 SNRPD1 SNRPD3 SNRPE SNRPF SNRPG SNTB2 SNU13 SNX1 SNX2 SNX5 SNX6 SNX9 SORD SORL1 SPARCL1 SPCS2 SPEG SPON1 SPP2 SPR SPTAN1 SPTB SPTBN1 SPTBN2 SPTLC1 SPTLC3 SQSTM1 SRC SRI SRM SRP54 SRP68 SRP72 SRPK1 SRPK2 SRPX SRRM2 SRRT SRSF1 SRSF2 SRSF3 SRSF4 SRSF5 SRSF6 SRSF7 SRSF9 SSB SSBP1 SSR3 SSR4 SSRP1 ST13 ST14 STAMBP STAT1 STAT3 STIP1 STK24 STK39 STMN1 STMN2 STOM STOML2 STRAP STRN3 STUB1 STX4 STXBP1 STXBP3 SUB1 SULF2 SUMO2 SUPT16H SUPT20H SUPT6H SUSD2 SYNCRIP SYNE1 SYNE2 SYT1 SYT5 TAGLN2 TALDO1 TAOK3 TARDBP TARS1 TBC1D2B TBCA TBCD TBCE TBCK TBL3 TCOF1 TCP1 TES TFPI TFRC TGFB1 TGFBI TGM2 THBS1 THBS4 THOC6 THOP1 THRAP3 THUMPD3 TINAGL1 TKT TLN1 TM9SF2 TMED10 TMED7 TMED9 TMOD3 TMX1 TNC TNFRSF6B TNIK TNNI3 TNPO1 TNPO3 TOLLIP TOM1L1 TOMM40 TOP1 TOR3A TOR4A TPBG TPI1 TPM3 TPM4 TPP1 TPP2 TRA2A TRA2B TRAP1 TRAPPC3 TRAPPC8 TRIM25 TRIM28 TRIM47 TRIM72 TRIP11 TRIP13 TRIP6 TRMT112 TRO TRUB1 TSG101 TSLIG3A TSN TSPAN14 TSPAN4 TSPAN5 TSPAN9 TSR1 TTC1 TTC4 TTI1 TTLL12 TTN TTYH2 TTYH3 TUBA1C TUBA4A TUBA4B TUBB TUBB1 TUBB2A TUBB3 TUBB4A TUBB4B TUBB6 TUBB8 TUBGCP2 TUBGCP3 TUFM TWF1 TXNDC17 TXNL1 TXNRD1 U2SURP UAP1 UBA1 UBA2 UBA5 UBA6 UBE2D3 UBE2M UBE2N UBE2O UBE2T UBE2Z UBE4A UBR4 UFL1 UGDH UGGT1 UGP2 UHRF1 UMPS UNC45A UPF1 UQCRC1 USO1 USP10 USP11 USP14 USP19 USP21 USP5 USP7 USP9X UTP15 UTP18 UXS1 VAMP3 VAMP8 VANGL1 VARS1 VASN VASP VAT1 VCAM1 VCAN VCL VCP VDAC2 VGF VPS26A VPS29 VPS35 VPS36 VPS37A VPS37B VPS37C VPS4A VPS4B VTA1 VTN VWA1 WARS1 WASF2 WDPCP WDR1 WDR3 WDR36 WDR46 WDR64 WDR70 WDR77 WDR82 WRNIP1 XAB2 XPC XPNPEP1 XPNPEP3 XPO1 XRCC5 XRCC6 XRN2 YARS1 YBX1 YBX3 YES1 YKT6 YWHAB YWHAE YWHAG YWHAH YWHAQ YWHAZ ZC3H15 ZC3HAV1 ZDHHC20 ZDHHC5 ZMPSTE24 ZNF248 ZNF529 ZPR1 ZSCAN18

Column: 12964_2024_1701_MOESM2_ESM.xlsx-Detected_in_KO_EVs-Unnamed_3
Genes (1280): A2M AAAS AARS1 ABCB6 ABCC1 ABCE1 ABCF1 ABCF2 ABHD10 ABI1 ACACA ACADVL ACAT2 ACLY ACO1 ACOT7 ACP1 ACTA1 ACTBL2 ACTG1 ACTG2 ACTN1 ACTN2 ACTN4 ACTR1A ACTR1B ACTR2 ACTR3 ADAM10 ADAM9 ADAMTS13 ADGRE5 ADGRG6 ADH5 ADK ADPRHL1 ADSL AFM AFP AGL AGRN AHCY AHNAK AHSG AIF1L AIMP1 AIMP2 AK4 AKAP12 AKR1A1 AKR1B1 AKR1C8 AKR1E2 AKR7A2 ALB ALCAM ALDH16A1 ALDH18A1 ALDH1A1 ALDH1A3 ALDH7A1 ALDH9A1 ALDOA ALDOC AMOTL2 AMPD2 ANGPTL4 ANKFY1 ANP32E ANXA1 ANXA11 ANXA2 ANXA3 ANXA4 ANXA5 ANXA7 AOC3 AP1B1 AP1M1 AP2A1 AP2B1 AP2M1 AP2S1 AP3B1 AP3S1 APEH APMAP APOA1 APOA4 APOB APOC3 APOE APOM APP APRT ARCN1 ARF4 ARF5 ARFIP1 ARHGEF1 ARHGEF11 ARL6IP1 ARPC1B ARPC2 ARPC3 ARPC4 ARPC5 ARRB1 ARRDC1 ASL ASNS ASPH ASS1 ATAD3A ATG3 ATIC ATP11B ATP1A1 ATP1B1 ATP1B3 ATP2B1 ATP2B4 ATP5F1A ATP5F1B ATP5ME ATP5MG ATP5PB ATP5PD ATP5PO ATP6V1A ATP6V1B2 AVIL B2M BAG2 BAG6 BAIAP2 BAZ1A BLVRA BMP1 BMP4 BOP1 BPGM BROX BSG BST2 BTBD8 BUB3 BYSL C10orf67 C1QTNF3 C3 C4A C5 C7 C8B C9 CACNA2D1 CAD CALR CAND1 CAP1 CAPN1 CAPZA1 CAPZA2 CAPZB CAT CAV1 CBR1 CBR3 CCAR2 CCDC14 CCDC174 CCDC47 CCDC69 CCN1 CCT2 CCT3 CCT4 CCT5 CCT6A CCT6B CCT7 CCT8 CD109 CD151 CD44 CD59 CD63 CD81 CD9 CD99 CDC37 CDC42 CDC42BPB CDCP1 CDH13 CDH3 CDK1 CDK2 CFL1 CHD4 CHID1 CHMP1B CHMP2A CHMP4B CHPF CIAO1 CIT CKB CLEC11A CLIC1 CLIC4 CLIP1 CLSTN1 CLTA CLTC CLTCL1 CLU CLUH CMBL CNDP2 CNP CNTN1 COL12A1 COL18A1 COL1A1 COL2A1 COL3A1 COL6A1 COL6A3 COLEC12 COLGALT1 COMMD2 COPA COPB1 COPB2 COPG1 COPS2 COPS4 COQ6 CORO1A CORO1B CORO1C COTL1 COX4I1 COX5A CP CPN1 CPNE2 CPNE3 CPSF1 CRABP2 CRLF1 CROCC CRYZ CS CSDE1 CSE1L CSK CSNK2A1 CTBP1 CTBP2 CTNNA1 CTNNB1 CTNND1 CTPS1 CTSD CUL1 CYB5B CYC1 CYFIP1 DARS1 DBN1 DCHS2 DCXR DDB1 DDOST DDR1 DDX17 DDX21 DDX24 DDX27 DDX39B DDX3X DDX46 DDX47 DDX5 DDX6 DECR1 DECR2 DEPDC1B DERA DHX15 DHX30 DHX57 DHX9 DIP2B DIS3 DKC1 DLAT DLD DLG1 DLST DNAH9 DNAJA1 DNM1L DNM2 DPYSL2 DPYSL3 DRG2 DSG2 DSP DSTN DYNC1H1 DYNC1LI1 DYNC2H1 EDC4 EEF1A2 EEF1B2 EEF1D EEF1G EEF2 EFCAB5 EFNB1 EFTUD2 EGFL7 EHD1 EHD2 EHD3 EHD4 EIF2AK2 EIF2B4 EIF2S1 EIF2S3 EIF3A EIF3B EIF3C EIF3D EIF3E EIF3F EIF3H EIF3I EIF3K EIF3L EIF4A1 EIF4A2 EIF4A3 EIF4E EIF4G1 EIF5 EIF5B EIF6 ELAVL1 ELMO3 ELOC ELP3 EML2 ENO1 ENO3 ENTPD8 EPB41L2 EPCAM EPHA2 EPRS1 EPS8 EPS8L2 ERCC2 ERP29 ESD ESYT2 ETF1 ETFB EVPL EZR F10 F11R F13A1 F2 F5 F9 FAM120A FAM3C FAM76A FAP FARSA FARSB FASN FAT1 FBL FBLN1 FDXR FEN1 FERMT3 FGFBP1 FKBP4 FLII FLNA FLNB FLNC FLVCR1 FMOD FN1 FRAS1 FSCN1 FTH1 FTL FUBP1 FXR1 G3BP1 G3BP2 G6PD GAA GAL GALK1 GALNT5 GANAB GAPDH GAPVD1 GARS1 GART GCC1 GCLC GCLM GCN1 GDA GDF15 GDI2 GEMIN5 GET3 GFPT1 GFUS GGH GLA GLIPR2 GLO1 GNA11 GNA13 GNAI1 GNAI2 GNAI3 GNAS GNB1 GNE GNG12 GNG5 GNL1 GNL3 GOLGB1 GPC1 GPC4 GPI GPRC5A GPS1 GRHPR GRPEL1 GRSF1 GSN GSR GSTO1 GSTP1 H1-0 H1-3 H1-5 H2AC21 H2BC1 H2BC17 H2BC26 H2BC5 H3-7 H4C1 HACL2 HADHA HADHB HAPLN1 HAPLN3 HAS1 HBA1 HBB HECTD1 HEXB HGFAC HKDC1 HLA-A HLA-B HNRNPA0 HNRNPA1 HNRNPA3 HNRNPC HNRNPF HNRNPH1 HNRNPK HNRNPM HNRNPU HNRNPUL1 HNRNPUL2 HP1BP3 HS3ST1 HS6ST2 HSD3B1 HSP90AA1 HSP90AB1 HSP90B1 HSPA4 HSPA5 HSPA6 HSPA8 HSPA9 HSPB1 HSPD1 HSPE1 HSPG2 HSPH1 HUWE1 HYOU1 IARS1 ICOSLG IDH1 IDH2 IDH3A IER5 IGF2R IGLL5 IGSF3 IGSF8 IL1RAPL1 ILF2 ILF3 ILK IMMT IMPDH1 IMPDH2 INPPL1 INTS1 IPO5 IPO7 IQCM IQGAP1 IQSEC1 ISG15 IST1 ISYNA1 ITGA2 ITGA3 ITGA6 ITGAV ITGB1 ITGB4 ITGB6 ITIH1 ITIH2 ITIH3 ITIH4 JUP KARS1 KATNAL2 KDM1A KEAP1 KHDRBS1 KHSRP KIF23 KIF5B KLHDC8A KNG1 KPNA2 KPNB1 KRT1 KRT10 KRT14 KRT15 KRT18 KRT19 KRT2 KRT38 KRT5 KRT6A KRT77 KRT8 KRT84 KRT9 LAMA3 LAMA5 LAMB1 LAMC1 LAMC2 LAMP1 LANCL1 LAP3 LARS1 LDHA LDHB LDLR LEO1 LGALS3BP LGALSL LIN7C LIPG LLGL2 LMAN1 LMAN2 LMNA LONP1 LOXL2 LOXL4 LPCAT2 LRBA LRPPRC LRRC47 LRSAM1 LSM2 LSR LTA4H LTBP3 LTBP4 LTF LUM LYN LYPLA2 MACF1 MACROH2A1 MALT1 MAN1A1 MANBA MANEA MAP4K4 MAPK1 MAPK13 MAPK3 MAPRE1 MAPRE2 MARCKSL1 MARS1 MAT1A MAT2A MAT2B MATN1 MATR3 MBTPS1 MCM2 MCM3 MCM4 MCM5 MCM6 MCM7 MDH1 MDH2 MDM4 ME1 MEMO1 MET METRN MFGE8 MIF MIPEP MLNR MOCS3 MOV10 MPP7 MPST MPZL1 MRPL12 MSN MST1R MTA1 MTAP MTCH2 MTHFD1 MTOR MVB12A MVD MVP MYADM MYBBP1A MYG1 MYH14 MYH15 MYH6 MYH9 MYL6 MYO18A MYO1B MYO1C MYO3B MYO6 MYOF NAA10 NAA15 NAMPT NANS NAP1L1 NARS1 NAT10 NAV1 NCAM1 NCAPG2 NCEH1 NCKAP1 NCSTN NDRG1 NHERF1 NHERF2 NIBAN2 NID1 NIPSNAP1 NME1 NME2 NMT1 NMU NOB1 NOC2L NONO NOP2 NOP56 NOP58 NOTCH2 NPEPPS NPLOC4 NPM1 NPM3 NPW NQO1 NRAS NRP1 NSF NUCB1 NUCLEOLIN NUP205 NUTF2 OAT OLA1 OPLAH OTUB1 P3H1 P4HB PA2G4 PABPC1 PABPC4 PAFAH1B1 PAICS PAK2 PAPSS1 PARP1 PARP4 PBLD PCBP1 PCBP2 PCDH12 PCNA PCNT PCSK9 PCYT2 PDCD6 PDCD6IP PDE12 PDGFC PDIA3 PDIA4 PDIA6 PDXP PES1 PFKL PFKM PFKP PFN1 PFN2 PGAM1 PGAM5 PGD PGK1 PGLS PGLYRP2 PGM1 PGM3 PHB1 PHB2 PHGDH PKLR PKM PKP3 PLCB3 PLD3 PLEC PLEK PLOD1 PLOD2 PLOD3 PLP2 PLS3 PLTP PLXDC2 PLXNB2 PODXL POLD1 POLR1C POLR2B POLR2C POSTN POU6F2 PPA1 PPA2 PPAT PPFIBP1 PPIA PPIB PPME1 PPP1CA PPP1CB PPP1CC PPP1R7 PPP2R1A PPP2R2A PPP3CA PPP4C PPP6C PPWD1 PRDX1 PRDX2 PRDX3 PRDX4 PRDX6 PREP PRG4 PRKACA PRKAR1A PRKAR2A PRKDC PRMT1 PRMT5 PROM1 PROS1 PRPF19 PRPF4 PRPF40A PRPF8 PRSS3 PSAT1 PSMA1 PSMA2 PSMA3 PSMA4 PSMA5 PSMA6 PSMA7 PSMB1 PSMB2 PSMB3 PSMB4 PSMB5 PSMB6 PSMB7 PSMC1 PSMC2 PSMC3 PSMC4 PSMC5 PSMC6 PSMD1 PSMD10 PSMD11 PSMD12 PSMD13 PSMD14 PSMD2 PSMD3 PSMD4 PSMD5 PSMD6 PSMD7 PSMD8 PSME3 PSMG2 PTBP1 PTGFRN PTK7 PTPN11 PTPN6 PTPRF PTPRG PTPRK PTTG1IP PWP2 PXDN PYCR1 PYCR3 PYGB PYGL QARS1 QSOX1 QSOX2 RAB10 RAB13 RAB14 RAB15 RAB18 RAB1A RAB1B RAB28 RAB2A RAB33B RAB35 RAB39A RAB5A RAB5C RAB6A RAB7A RAB8A RAB8B RABL3 RAC1 RAC2 RACGAP1 RACK1 RALB RALY RAN RANBP1 RANGAP1 RAP2B RARS1 RBBP4 RBBP7 RBM41 RBP1 RBP4 RCC2 RDX REEP6 REPS1 RFC2 RFC4 RGN RHEB RHOA RHOG RIMS2 ROCK2 RPA1 RPL10 RPL10A RPL11 RPL12 RPL13 RPL13A RPL14 RPL15 RPL17 RPL18 RPL18A RPL19 RPL21 RPL22 RPL22L1 RPL23 RPL23A RPL24 RPL26 RPL27 RPL27A RPL28 RPL29 RPL3 RPL30 RPL31 RPL32 RPL34 RPL35 RPL35A RPL4 RPL5 RPL6 RPL7 RPL7A RPL8 RPL9 RPLP0 RPLP1 RPLP2 RPN1 RPN2 RPS11 RPS12 RPS13 RPS14 RPS15A RPS16 RPS17 RPS18 RPS19 RPS2 RPS20 RPS23 RPS24 RPS25 RPS26 RPS27A RPS3 RPS3A RPS4X RPS5 RPS6 RPS6KA3 RPS7 RPS8 RPS9 RPSA RRAS2 RRM1 RRP9 RSL1D1 RTCB RUVBL1 RUVBL2 S100A11 S100A14 S100A16 S100A4 S100A6 SACK1D SAMHD1 SAR1A SARS1 SART3 SBDS SCAMP3 SCARB1 SCART1 SCG2 SDC4 SDCBP SDCCAG8 SDHA SEC22B SEC31A SEC61A1 SEMA3A SEMA3F SEPTIN11 SEPTIN2 SEPTIN7 SEPTIN9 SERINC5 SERPINC1 SERPIND1 SERPINE2 SERPINF1 SERPINF2 SERPINH1 SF3A1 SF3B1 SF3B3 SFN SFPQ SFXN1 SH3GLB1 SHMT1 SHMT2 SLC12A2 SLC16A1 SLC16A3 SLC1A5 SLC25A10 SLC25A27 SLC25A3 SLC25A5 SLC25A6 SLC29A1 SLC2A1 SLC38A1 SLC38A2 SLC3A2 SLC7A5 SLCO4A1 SLK SMARCA4 SMARCA5 SMARCC1 SMC3 SMPDL3B SNAP23 SND1 SNRNP200 SNRNP70 SNRPA1 SNRPD1 SNRPD3 SNRPE SNTB2 SNX2 SNX5 SNX6 SNX9 SORD SORL1 SPARCL1 SPEG SPP2 SPTAN1 SPTB SPTBN1 SPTBN2 SPTLC1 SPTLC3 SQSTM1 SRC SRI SRM SRP54 SRP68 SRP72 SRPX SRRM2 SRRT SRSF11 SRSF2 SRSF3 SRSF5 SRSF6 SRSF7 SSB SSBP1 SSRP1 ST14 STAT1 STAT3 STK24 STOM STOML2 STRAP STX4 SULF2 SUMO2 SUPT16H SUPT20H SUPT6H SUSD2 SYNCRIP SYNE1 SYNE2 SYT1 SYT5 TAGLN2 TALDO1 TAOK3 TARS1 TBC1D2B TBCA TBCC TBCD TBCK TBL3 TCP1 TFPI TFRC TGFBI THBS1 THBS4 THOP1 THRAP3 TINAGL1 TKT TLN1 TMED10 TMED7 TMED9 TMEM33 TMX1 TNC TNFRSF6B TNPO1 TNPO3 TOP1 TOR3A TOR4A TPBG TPI1 TPM3 TPP2 TRA2A TRA2B TRAP1 TRIM25 TRIM28 TRIM72 TRIP11 TRO TRUB1 TSG101 TSLIG3A TSPAN14 TSPAN4 TSPAN5 TSPAN9 TTLL12 TTN TTYH2 TUBA1C TUBA4A TUBB TUBB1 TUBB2A TUBB3 TUBB4A TUBB4B TUBB6 TUBB8 TUFM TXNL1 U2SURP UAP1 UBA1 UBA2 UBE2D3 UBE2M UBE2N UBE2T UBR4 UGDH UGP2 UMPS UNC45A UPF1 UQCRC1 USO1 USP10 USP11 USP14 USP21 USP5 USP7 USP9X UXS1 VAMP3 VAMP8 VARS1 VASP VAT1 VCAM1 VCAN VCL VCP VDAC1 VDAC2 VDAC3 VGF VPS29 VPS35 VPS36 VPS37B VPS37C VPS4A VPS4B VTA1 VTN VWA1 WARS1 WDR1 WDR3 WDR36 WDR77 WDR82 WRNIP1 XPC XPNPEP1 XPNPEP3 XPO1 XRCC5 XRCC6 XRN2 YARS1 YES1 YKT6 YWHAB YWHAE YWHAG YWHAH YWHAQ YWHAZ ZC3HAV1 ZNF248 ZNF529 ZSCAN18
